Paper: PMC7161847
Gene lists read by software from the paper's tables and supplementary files (Rummagene). Names were converted to human gene symbols, whatever the organism studied; row order is not kept.

Column: ADTP-2-1800143.nxml--The_most_enriched_protein_s
Genes (8): PSMD9, PDZD11, LIMK1, DLG4, DVL2, RIMS1, ERBIN, NOS1
